Paper: PMC12466376
Gene lists read by software from the paper's tables and supplementary files (Rummagene). Names were converted to human gene symbols, whatever the organism studied; row order is not kept.

Column: antioxidants-14-01058.nxml-Table_1-Gene
Genes (8): SOD1, OPA1, MFN1, CAT, FAS, AMY2A, AQP5, GAPDH
